Paper: PMC8926928 (part 2 of 2)
Gene lists read by software from the paper's tables and supplementary files (Rummagene). Names were converted to human gene symbols, whatever the organism studied; row order is not kept.

Column: LSA-2022-01380_TableS1.xlsx-Summary_TM-sgMAP4K4_HGF_sgMAP4K4; LSA-2022-01380_TableS1.xlsx-B_TM_sgMAP4K4_HGF_vs_sgMAP4K4-Gene; LSA-2022-01380_TableS1.xlsx-B_TM_sgMAP4K4_HGF_vs_sgMAP4K4-Gene_Symbol
Genes (940): ECM1, ARMCX1, TMUB1, VIPR1, ENDOD1, TMEM222, MFGE8, GOLGB1, GNS, PLD3, PRAF2, TMEM192, DHCR7, ANKLE2, PCDHB8, CSPG4, PON2, COA1, SLMAP, SYNJ2BP, VAMP7, BCS1L, GLG1, FMNL1, TNFRSF10B, GOLM1, ITGAV, HLA-F, MT-ND4, MXRA7, SLC16A1, TXNDC12, ULBP2, RTN3, SPCS3, SCFD1, GDE1, BTN3A3, ELP6, F11R, LRP8, ADAM17, TEX2, DAG1, CEMIP2, SLC19A1, MARS1, CANX, FAR1, FDPS, ATP2A2, SIRPA, CD99L2, CLSTN3, RBM3, TMEM70, THOC1, NRP1, CD274, IL13RA2, GOLM2, CKAP4, REEP5, HACL2, RMDN3, CYB5A, STX16, TMX3, DCAKD, GOSR2, RELL1, NRK, TGFBI, DTNA, RHOT2, STEAP3, FAM20B, VAMP3, GET1, MYOF, BNIP1, CLPTM1L, ECHDC1, ITGB1, ITGA4, LCLAT1, CD46, PSMD8, CNTNAP3, PTPRS, PRPF38B, CD63, GNL2, ACBD5, LBR, EBP, ARL6IP1, CNNM4, SLC38A10, SSR1, WFS1, DDR2, TMC5, HLA-C, DNAJC1, BCAP31, SLC43A2, ELMO2, ATL3, NDUFB5, PTPRJ, ATP13A3, ERGIC1, PANX1, TMED10, THEM6, CD70, YIPF3, ITGB3, ACP1, NTM, FZD7, SIL1, HLA-G, TMED7, CERS6, EPHA4, ATL2, MAGT1, LYSMD3, PPFIA1, EXT2, ITFG1, DNAJB12, ACSL3, TMEM126A, CCDC134, ABCB10, UBA2, IFITM3, SEC63, OCIAD1, DHRS7B, ERGIC3, ACVR1, ECE1, GALNT14, FADS2, UBXN8, LTBR, SQLE, TMPO, DSC1, P4HA2, PRXL2A, ATP5PB, CACHD1, TPM1, CPOX, AMFR, PPIL3, PXDN, ZFPL1, SLC7A6, AUP1, KTN1, SLC9A6, GDAP1, ITGA2, ATP1A3, ERLIN1, STT3A, PACC1, MIGA1, CDH11, RETREG3, CD99, TMX2, EPHB4, CYP2S1, ABCC1, STRAP, RAP1B, SPCS2, ADCY9, ATP6AP2, BCL2L1, LDHA, MSRB3, CRTAP, ATP13A1, ACP2, WDR33, WLS, TNFRSF21, GOLIM4, VTI1A, MAVS, CLCN3, GPX8, ESYT1, PODXL, SLC44A2, MIA3, M6PR, PLXNA1, ATP5MK, SLC30A6, SLC38A9, MID1, SIGMAR1, PRCP, ELOVL1, TSPAN14, COX4I1, TMEM38B, SEC22B, CPD, NT5E, TNFRSF8, SUN2, VPS26B, PFKP, SLCO2A1, PLRG1, LRP11, DSG2, HDAC2, BTN2A1, SEC61A1, TAP2, TAP1, PTPN2, GOLGA5, LGR4, THADA, CD47, LMTK2, SLC29A2, TENM3, ATP7A, AIFM1, LRCH4, NOTCH2, VEZT, MAN1B1, SLC4A4, SLC41A3, ALDH6A1, DHRS2, ATP12A, TIMM50, RTN1, HTATIP2, STARD3, ALG6, CD81, UBE2J2, MPDU1, STT3B, PAG1, COX15, SDF2L1, TMED9, SLC7A5, AFG3L2, SLC35F2, GUSB, USE1, RHBDF2, MMP14, ODR4, MBOAT7, ABCB1, GALNT1, NECTIN1, TP53, METTL15, PGRMC1, CDC50A, ICAM1, AGPAT4, SELENOS, ATP1B1, TNFRSF1A, UBAC2, LAMP2, ABCB6, ARL6IP5, VANGL2, BLTP2, HEXB, MPZL1, ACSL1, PCMT1, LY75, ZFYVE27, ABCA13, SLC25A5, COL4A2, CPM, SLC39A14, TMEM65, HLA-E, SLC35B2, POMGNT1, CLDND1, SLC35F6, SGPL1, ABCB7, ALG11, DNAJC10, MGST1, CDH4, NFASC, PTPRF, ORMDL3, SLC29A1, CLGN, STRBP, VASN, VKORC1L1, ENTPD5, FLVCR1, SEC62, SLC35E1, NAT10, LETMD1, NCAM1, INTS14, LPCAT3, FKBP7, RYR1, CLCN7, FKBP14, ALCAM, APMAP, USP19, MARCHF6, GALNT2, STIM1, FAT3, TEX264, LNPK, ATP11B, ENPP4, ATP2B4, TDRKH, THOC3, RDH11, CCDC51, YIF1A, UBA6, OCLN, NDUFB8, TAPBPL, GGCX, TYW1, RTN4, SDF4, ABCD3, ACSL5, LRIG2, GLB1, CDCP1, MCAM, MTX1, ACSS3, CADM3, DNAJC13, TGFBR1, SUMF2, MAN1A2, NPC1L1, GPHRB, SLC2A3, VAPA, ARSD, EEF1E1, RUSF1, JPH1, SNAP23, TMEM68, OXA1L, NT5C3A, MBOAT2, CDC27, EPHX4, SMARCC1, VRK2, ADPGK, TMT1A, IGF1R, CYB5R1, DHX36, TMEM209, PRMT3, AGPAT3, VMP1, SEC11A, TM9SF1, LMAN1, STRA6, STIM2, LNPEP, ABCA3, CERS2, DST, CYB5B, STXBP2, TNC, NUCB2, SLC7A11, ITGB8, DAGLB, STX12, PIGT, ANTXR1, EOGT, ATL1, CAV1, STX1B, TGOLN2, MRPL42, PIGU, ADAM9, BCL2L13, CLMN, TECR, CAPZA2, SOAT1, SLC12A7, SLC4A2, FAF1, PNPLA6, PAAF1, CADM1, CD302, LRRC15, LRRC8A, KDELR1, NEO1, ANO10, F3, NBAS, NRG1, DPY19L1, EPHB2, MTHFD1, ARMC10, SLC61A1, TOR1AIP2, PTK7, RETSAT, TMEM33, TNFRSF10A, UTP4, TSC2, PKN2, DNAJB11, ZDHHC5, TFRC, CDKAL1, POR, EPHB3, RABGAP1, FAT1, TAPBP, NPTXR, ITSN1, ATP2C1, SACM1L, RPN2, GRAMD1C, GPAT4, S100A10, CNOT1, APP, BANP, SLC38A1, TMED3, B3GAT3, SLC1A4, GPR107, GXYLT1, ADAM10, RER1, NECTIN2, FUT8, PLXNA2, SPTLC1, KIDINS220, SLC2A1, KDSR, SRP14, MSMO1, SLC12A4, ETV6, STX3, QARS1, KIAA2013, CANT1, NUCB1, ATP5MF, IL6ST, PGRMC2, CRLF3, SLC33A1, PPIC, B4GALT1, JAM2, NCSTN, ARSB, SDCBP, ITGA5, ATP13A2, GPD2, BPNT2, SLC44A1, ANPEP, FIS1, RNF149, SLC31A1, YIPF6, DCBLD2, DHODH, YME1L1, PTPRE, RHOT1, TMEM132A, PVR, PYCR1, SCCPDH, SLC35C1, PDIA4, C6orf89, PTDSS1, SLC12A2, ELFN2, TMEM205, HERC4, OSBPL8, SLC25A6, SEL1L, TMEM87B, AGPAT1, PTPRK, TMEM106B, CAV2, EFNB1, IL17RA, GPAT3, CDH2, CD276, PTPN1, NDUFB11, CDYL, HACD3, MME, KCNMA1, FKBP1A, EFNB2, CD44, TOMM22, TGFB2, ALG9, NAGPA, FTH1, DIABLO, CNNM3, YIPF5, CLPTM1, PAM, PGAM5, HMOX1, SPCS1, ZMPSTE24, PROCR, POMK, AMIGO2, ATP11A, ADGRE5, ITGA7, C2CD5, ESYT2, FKBP8, ITGA3, HUWE1, MFN2, ST3GAL5, VAMP4, LPCAT1, NEMP1, CNST, TMEM43, SPINT1, NEU1, CYP1B1, NNT, MOSPD2, STX4, CYP20A1, PREB, ZDHHC6, LRRC8E, SLC3A2, HSD17B12, HSPA13, UBE2J1, CLMP, IL10RB, TMEM165, SPTLC2, LPCAT4, MRC2, HM13, SMPD4, VAPB, MTDH, TENM2, NDC1, HLA-A, LAMP1, ZMYND11, ROBO1, PDZD8, SLC19A2, GALNT10, TOR1B, RDH14, HMGCR, CUX1, CRIM1, LRRC4B, SNX19, SNX13, TMBIM6, CYBC1, ATP9A, VTI1B, GALC, PRDX4, CLSTN1, TMTC3, SEMA4C, SLC30A1, JAM3, ATP6AP1, PTPRG, HTRA2, MLEC, TMEM9, INSR, ATG9A, APOO, ACSS1, APOL2, DKC1, VLDLR, LRRC8C, MTFR1L, CD9, GANAB, SLC38A2, ALDH3A2, NPC1, OS9, VRK1, SLC30A7, SLC25A44, UTP18, SLC9A1, B3GALNT1, NCLN, ADCY10, GLB1L2, PSEN2, DHRS7, HMOX2, SEMA4B, ALG8, CTSA, SPAG9, SLC30A5, VMA12, MFF, DCBLD1, SFXN1, MACF1, SLC26A2, TRHDE, SYPL1, ITGA1, IGSF8, FAM3C, ATP2B3, LAYN, FADS1, STX2, HERPUD2, HYOU1, LMAN2, PLBD2, ANKRD46, ABHD16A, COMT, APLP2, ADAM15, ADGRL2, MGAT1, C1GALT1C1, B3GLCT, CLN5, SPPL2A, CHCHD3, SLC25A3, ERGIC2, B4GALT5, ABCC10, SCAMP3, TTYH3, NUP210, LEMD2, MET, SRPRB, ARF4, PLOD2, TIMMDC1, SNRNP40, PLPP2, STX18, SCD, ENG, TXNDC15, CEP170, FZD1, ALG1, FURIN, TMX4, GPAA1, B4GAT1, ATXN2L, YIF1B, SLC39A10, BCAP29, UGGT1, SNX14, RDH10, SLC16A3, DPAGT1, BSG, IFNGR1, TMED5, LMAN2L, CLCC1, NUDC, ELOVL5, SLC39A6, ENPP1, CYP4F11, DERL2, TOMM70, CDS2, EMB, FAM234A, CPT1A, ERMP1, TM9SF4, LDLR, SLC20A1, CADM4, EMD, AKAP1, SYVN1, TMEM237, ATP1A1, PCDHB5, CD58, IGF2R, NRP2, TM9SF2, SGPP1, EPHA2, TM9SF3, ATP6V0A2, PIGS, COQ6, CFAP91, STX17, KIAA0319L, RRM1, ATRN, CISD2, GTF3C3, DHCR24, DPM3, QSOX2, PTGFRN, CS, SURF4, STX7, ITGB5, TMED1, DDRGK1, NCEH1, ALG5, FAM162A, CD320, LMO7, UGCG, EMC10, ATP2B1, DPY19L4, ROR1, GOSR1, CRELD1, EXTL2, HBS1L, TMX1, NSDHL, TMED2, FAM171A1, TPBG, LRP1, DNAJC5, LRRC59, EMC4, TWSG1, MLF2, SLC4A7, SLC7A1, ATP6V0A1, MARCHF5, ARHGAP1, SLC43A3, ABHD12, PIGK, FMO3, LETM1, MT-CO2, ERP29, SLC1A5, NPTN, TOR1AIP1, SCARB1, MOGS, ANO6, TBL2, ITGA6, GALNT7, USP48, ZDHHC13, NUP50, LRPAP1, SCARB2, SLC27A4, POM121C, SUSD5, DEGS1, LSR, PRNP, SLC5A6, CXADR, RETREG2, TMED4, EPDR1, ABHD6, LEMD3, TMPPE, CD33, LRRC8D, CYP51A1, ARMCX3, PDGFRB, TMEM168, SLC15A4, SFXN3, KLRG2, ITPR3, PIGG, PTRH2, PHLDB2, NECTIN3, SPNS1, FNDC3A, AXL, MGAT2, GGT7, CNTNAP1, NAT14, CTSZ, SLC6A15, ASPH, RPN1, FXR1, ITPR2, STX6, FKBP11, C1GALT1, METTL16, ATP11C, DDOST, STX10, SLC12A9, YIPF4, APH1A, ABCC4, STBD1, FTO, EXOG, EGFR, VANGL1, SLC25A4, MEST, COXFA4, SORT1, BCAM, PPIB, FGFR1, SLC25A12, KIRREL1, IGSF3, STX8, ACSL4, TMEM87A, RRBP1, ATP1B3, SCAMP4, PCDHGC3, MAN2A1, HLA-B, PLAUR, SCAMP1, SV2A, TMEM164, TMEM175, EMC7, EXD2, L1CAM, PTPRA

Column: LSA-2022-01380_TableS1.xlsx-Summary_TM-sgMAP4K4_sgCTL; LSA-2022-01380_TableS1.xlsx-C_TM_sgMAP4K4_vs_sgCTL-Gene; LSA-2022-01380_TableS1.xlsx-C_TM_sgMAP4K4_vs_sgCTL-Gene_Symbol
Genes (915): PFKP, SCARB1, TM9SF2, MT-CO2, COA1, STARD3, ZMPSTE24, TMEM222, SNX14, VANGL2, PIGG, STX3, HMOX2, ZDHHC5, GOSR1, PDGFRB, TMX3, TMT1A, KTN1, TMEM132A, GLG1, NDUFB11, GNL2, ACSL4, CCDC51, HSD17B12, PTPN2, IFNGR1, ACBD5, MTDH, B4GALT5, TAP2, HUWE1, CLCC1, SEC63, NBAS, TMEM9, DDRGK1, ABCB10, APLP2, ATP2B4, GLB1L2, YIPF5, CD44, ANKLE2, LEMD2, ARL6IP5, EMC10, CDC27, STT3B, ALDH3A2, NRP1, SLC7A11, MCAM, NRG1, STX7, ALDH6A1, MTX1, SLC3A2, DNAJC1, CADM4, GALNT7, TMX2, SLC12A4, MBOAT7, YIPF6, LRP11, ITGB1, APH1A, TMEM70, ARL6IP1, ABHD16A, TGOLN2, NDC1, DIABLO, PRCP, RAP1B, CLN5, SLC25A5, PTPRA, HERC4, CD46, IGF2R, PTPN1, FZD7, CNNM4, TMED4, HMGCR, SLC2A1, RHOT1, EPHX4, SLC44A1, ITGB3, CD274, IFITM3, HDAC2, TMEM65, SLC35C1, PTPRF, CADM3, ATP1B3, STEAP3, ATP11B, MTHFD1, HLA-G, PLXNA2, EOGT, MTFR1L, DNAJC10, AKAP1, POR, LRRC15, LNPEP, TMEM87B, IL13RA2, SPNS1, FADS2, ABCA13, RTN3, UGCG, EXOG, CD302, SIGMAR1, VRK2, PPIL3, ATP5MF, ROBO1, VAMP3, PSMD8, IGF1R, DPAGT1, ARSB, ACVR1, CXADR, AMFR, EMB, C2CD5, ATG9A, ATP5MK, SGPP1, NPTN, LPCAT4, GOLGA5, DPY19L1, BTN2A1, PCDHB5, MRC2, FNDC3A, NAT10, DCBLD2, KIDINS220, DAG1, UTP18, THEM6, VTI1B, NRP2, ABCB6, ITPR3, UBA2, GOLIM4, OCLN, STRA6, TM9SF3, ERMP1, VTI1A, MACF1, NPTXR, SMPD4, CYP20A1, NTM, CDCP1, MEST, VMP1, TM9SF4, MFGE8, QARS1, FAR1, DHCR7, TMX1, MAGT1, SLC30A1, APOL2, FAM162A, P4HA2, TNFRSF1A, ATP2C1, SQLE, CNTNAP3, TPBG, PTPRS, FXR1, STX1B, PIGU, ADAM9, YIF1B, NUCB2, LDLR, PAM, MOSPD2, FIS1, INSR, PIGK, SLC38A2, ERGIC3, SEL1L, TNC, CLSTN3, SLC31A1, SLMAP, CYB5R1, SLC1A4, LMO7, CDYL, RETREG1, LRIG2, ADAM15, CLMP, SLC1A5, DEGS1, TAPBP, TMPO, TBL2, RDH11, VMA12, STT3A, NEO1, PRDX4, CYB5B, ATXN2L, AXL, SDF4, NAGPA, PLAUR, STX17, FDPS, TOMM22, FKBP7, PKN2, TWSG1, GALNT2, UTP4, TMEM175, MGAT2, SEMA4B, INTS14, LYSMD3, SSR1, SLC29A2, RUSF1, SLC35F6, ALG9, PODXL, TYW1, TENM2, CD9, YIPF3, ATP2B1, CRLF3, DHRS7B, POMK, VLDLR, USP48, EFNB2, ATP2B3, BCL2L1, SORT1, CD276, PGRMC2, TNFRSF8, YME1L1, PTPRJ, F3, TSPAN14, BCL2L13, SLC9A6, SLC16A3, SYPL1, ARMCX3, SLC25A12, CYB5A, GANAB, UBXN8, GXYLT1, DDR2, VPS26B, JPH1, STX10, SLC16A1, CANT1, PPIC, MYOF, RRM1, DHRS2, TMEM164, AGPAT3, STX16, MME, ABCC4, MSRB3, FMNL1, C6orf89, C1GALT1C1, IGSF3, RPN1, LRRC8A, SLC39A14, ITFG1, KIAA0319L, DNAJC5, PCMT1, RTN1, NRK, CD58, IL6ST, SURF4, PSEN2, CUX1, PLRG1, MSMO1, PREB, HLA-F, TOR1AIP2, DKC1, RHBDF2, LRP1, DHX36, RRBP1, CPM, LPCAT3, FGFR1, SLC7A6, HERPUD2, SUN1, THOC3, APOO, CAPZA2, ZFYVE27, STX4, UBE2J1, EGFR, TMEM126A, CYP51A1, CERS6, MARS1, RELL1, MID1, DPM3, ATP9A, ATP6V0A2, ARSD, SLC12A2, PVR, TMEM165, SLC43A3, CLPTM1, SLC33A1, LDHA, ECE1, SCAMP3, GPR107, PRPF38B, PDZD8, SRP14, MPZL1, DPY19L4, STIM2, CKAP4, SLC2A3, CD99L2, NECTIN1, THOC1, SLC25A6, BANP, BLTP2, NDUFB8, SLC44A2, SUN2, PRAF2, FAM20B, BTN3A3, ALG6, ABCB1, ODR4, FKBP8, LCLAT1, CYP4F11, NUP50, SYNJ2BP, STX12, TMEM209, POM121C, HLA-E, LAMP1, ACSL1, TMED2, FAT1, SACM1L, TXNDC15, NEU1, ACSS3, GPAT4, ADGRE5, LTBR, GALNT1, ITGB5, ERLIN1, CRELD1, ECHDC1, TMEM192, TMEM205, ARF4, ELOVL1, ULBP2, SLC26A2, PANX1, RDH10, SLC20A1, TMEM106B, HACD3, CLGN, CD99, ATL3, SEC11A, SLC39A10, SEC22B, EMC4, MT-ND4, SCD, ATP6AP2, USE1, ABHD6, PTGFRN, JAM2, LRRC8C, ATP6AP1, CNOT1, RABGAP1, DERL2, CISD2, ESYT1, CD81, UGGT1, MRPL42, TMED9, STX6, AUP1, SLC35E1, PCDHGC3, ADAM17, DNAJB12, METTL16, TMC5, M6PR, GGCX, CPT1A, FTH1, SLC29A1, TMUB1, SLC25A4, LGR4, ATRN, GALNT14, NOTCH2, NCLN, S100A10, SYVN1, ATP1B1, SEC61A1, ITGB8, CLDND1, SV2A, KIRREL1, HLA-C, FTO, ZMYND11, GOSR2, ITGA6, ATP11A, LY75, CFAP91, MFN2, ENPP1, GRAMD1C, DNAJC13, CEP170, DCAKD, ANPEP, EIF2AK3, MGAT1, LAMP2, RPN2, SPTLC2, CDH2, GPHRB, APP, GPAA1, SEMA4C, SIL1, CYP1B1, DNAJB11, CPD, TMEM43, GLB1, ERP29, SLC15A4, UBAC2, PRNP, SCAMP4, YIPF4, NPC1, REEP5, FKBP14, FKBP11, HYOU1, PGRMC1, ATP1A1, ACP2, VANGL1, NPC1L1, CS, NSDHL, PLOD2, SLC38A9, MARCHF5, CDS2, GTF3C3, CD33, SDCBP, ANTXR1, FUT8, ATP13A3, PRXL2A, RETREG3, LRRC8E, ABCB7, CLMN, SLC27A4, GPX8, DSC1, TAPBPL, SMARCC1, ATL2, TPM1, DSG2, LSR, VKORC1L1, EPHB2, PDIA4, CRIM1, CNNM3, ALCAM, TNFRSF21, TM9SF1, PNPLA6, CACHD1, ROR1, EPHB4, KCNMA1, MBOAT2, GOLGB1, ITGA3, OS9, TGFBI, ITSN1, BCAP29, SCARB2, ST3GAL5, SNRNP40, ETV6, CTSA, SLC30A5, SPCS1, TEX2, ACSS1, TMED3, LMAN1, STBD1, TMEM68, EBP, GPD2, IL10RB, CDKAL1, LBR, SFXN3, PCDHB8, ASPH, DDOST, TMED10, HLA-B, DTNA, CHCHD3, PLD3, ZDHHC13, SLC12A7, BNIP1, PLBD2, ABCD3, MLF2, BCAP31, ALG5, GOLM2, ARHGAP1, CYBC1, LRP8, PROCR, STX8, RMDN3, JAM3, PTPRK, VEZT, EPHA2, TBC1D20, CRTAP, LMAN2, SLC39A6, NCAM1, TIMMDC1, NUP210, PLPP2, HMOX1, VASN, TGFB2, CD47, IGSF8, SLC7A1, PIGT, DYSF, METTL15, TGFBR1, ECM1, VAMP7, MLEC, TP53, ADAM10, RBM3, EFNB1, NCEH1, SLC43A2, ATP2A2, PIGS, OXA1L, ABCC1, PLXNA1, FURIN, ATP6V0A1, SUSD5, MAN2A1, SLC12A9, RDH14, ACSL5, CEMIP2, WDR33, TECR, ENG, KDSR, C1GALT1, COX15, OSBPL8, TMTC3, FAF1, CD63, ITGA5, GOLM1, AMIGO2, NEMP1, GALC, PTPRG, STIM1, RETSAT, EMD, ANO6, GPAT3, EXT2, SGPL1, TMED1, ATP11C, MARCHF6, VAPA, ATP13A2, SLC38A7, B3GAT3, DHRS7, CLCN3, CADM1, CYP2S1, TNFRSF10A, TMEM33, LRRC59, COX4I1, NECTIN2, TEX264, MFF, DHODH, CNST, HEXB, TMEM115, LMAN2L, MAN1A2, ITGA4, EEF1E1, SLC9A1, ICAM1, MPDU1, MXRA7, MAN1B1, TDRKH, COXFA4, EPHA4, CNTNAP1, LMTK2, SPCS2, CLSTN1, TOMM70, SPPL2A, ABCC10, HM13, GNS, AGPAT1, ADPGK, CAV2, GDAP1, RTN4, ATP1A3, SLC38A10, ADGRL2, APMAP, KLRG2, TMEM168, SNX13, TENM3, ACSL3, SDF2L1, ATP5PB, DCBLD1, HSPA13, PXDN, MGST1, RYR1, FADS1, ZFPL1, LPCAT1, NCSTN, KIAA2013, SLC19A1, CERS2, LNPK, LRRC8D, B3GALNT1, B3GLCT, TFRC, SLC35B2, DHCR24, TNFRSF10B, CLPTM1L, FAM171A1, PTK7, SIRPA, QSOX2, LEMD3, PPIB, RHOT2, NDUFB5, NECTIN3, CCDC134, ITGA1, PTRH2, ALG11, STX18, PPFIA1, CDC50A, SLC4A2, TMEM87A, ENPP4, NT5E, TOR1B, COQ6, UBE2J2, HACL2, RNF149, BPNT2, LETMD1, GGT7, LRCH4, HTATIP2, GDE1, TMED7, MMP14, FLVCR1, LAYN, FKBP1A, SUMF2, EMC7, ATL1, ESYT2, NT5C3A, MET, SLC41A3, VAMP4, TMBIM6, EXTL2, OCIAD1, UBA6, HLA-A, USP19, FAT3, COL4A2, ALG1, FAM234A, ANO10, ANKRD46, PAG1, CDH4, SLC6A15, NUCB1, MIA3, SLC19A2, AFG3L2, TAP1, PGAM5, CPOX, ZDHHC6, SPTLC1, EPDR1, ATP12A, ACP1, SLC5A6, LRRC4B, TTYH3, COMT, ELOVL5, SLC35F2, F11R, PON2, ALG8, MOGS, TMEM237, ITGA2, PYCR1, CSPG4, GUSB, B4GALT1, CD70, DAGLB, STRBP, NFASC, CTSZ, NUDC, SELENOS, ELFN2, SLCO2A1, DST, WFS1, CD320, TOR1AIP1, SOAT1, TRHDE, ABHD12, PHLDB2, SNAP23, GET1, STXBP2, BSG, TXNDC12, ITPR2, CDH11, ERGIC2, SCAMP1, SLC38A1, KDELR1, RER1, LETM1, VRK1, CAV1, SLC7A5, ARMC10, AIFM1, ATP7A, SEC62, BCS1L, ITGAV, ADCY10, TIMM50, SCCPDH, SLC25A3, ENTPD5, SPAG9, SCFD1, TMED5, PRMT3, WLS, TMX4, SLC61A1, STRAP, SFXN1, YIF1A, HTRA2, CANX, SRPRB, ENDOD1, VAPB, EXD2, L1CAM, POMGNT1, SLC30A7, SPINT1, ERGIC1, BCAM, SLC4A7, PACC1, B4GAT1, RETREG2, MAVS, FAM3C, HBS1L, LRPAP1

Column: LSA-2022-01380_TableS1.xlsx-Summary_TM-sgMAP4K4_HGF_sgCTL_HGF; LSA-2022-01380_TableS1.xlsx-D_TM_sgMAP4K4_HGF_vs_sgCTL_HGF-Gene; LSA-2022-01380_TableS1.xlsx-D_TM_sgMAP4K4_HGF_vs_sgCTL_HGF-Gene_Symbol
Genes (920): CAV1, ELFN2, OCLN, ABCB10, GDAP1, SLC7A11, TMX1, SELENOS, NAT10, CLMP, ADAM17, SGPL1, ERGIC3, CD99, ZMYND11, NRP2, IGF1R, CYB5B, LRRC8C, TM9SF2, CDC50A, ATP1B1, LCLAT1, FAT1, MSMO1, CLCN3, FMNL1, RBM3, NUDC, FZD7, ANTXR1, TMED9, ESYT2, RTN1, THOC1, MTDH, TGFB2, HLA-C, LRP8, DPAGT1, ZFPL1, NT5E, ADAM9, GPAT4, TFRC, L1CAM, SUN2, SQLE, CEMIP2, SLC35C1, ABCC1, TSC2, GALNT2, DHODH, CS, ATRN, GPHRB, CD99L2, SNX14, EGFR, TMEM87A, LRP1, IGSF3, SLC29A1, STX6, BCS1L, SORT1, CLPTM1L, CYP20A1, APP, ANO6, B3GLCT, SLC25A44, BCAP29, HTRA2, SLC30A7, ZFYVE27, PPIC, LY75, NDUFB11, PRXL2A, ENG, RDH10, AMFR, ECE1, CNST, PAAF1, VASN, TMX2, SPCS1, MAVS, PLXNA1, ACP1, DHX36, RELL1, DEGS1, YIPF6, B3GAT3, LEMD3, SLC5A6, RAP1B, TMED2, CTSZ, CDH11, STX3, SLC1A5, NSDHL, TMEM38B, RUSF1, UBE2J1, HMOX1, SLC25A3, ADCY9, SMARCC1, LRRC59, DKC1, DPM3, TMEM175, TMC5, LETMD1, ETV6, SLC39A10, VLDLR, CDC27, TNFRSF1A, UBE2J2, ACP2, SLC35F2, ALCAM, FTO, SLC44A1, GALNT14, TEX264, NPTN, ACSL4, ATP11C, TMX4, TMEM70, GOLIM4, CRTAP, HACD3, TMT1A, HLA-A, BLTP2, GLG1, BSG, USP19, PRMT3, ABCA13, GGCX, ABCB1, ASPH, DDR2, PIGU, TECR, PCDHB8, TMED4, TM9SF1, SEMA4C, AGPAT4, AIFM1, PPIB, TMEM65, ZDHHC5, YIF1A, LMO7, ATP9A, SLC19A1, STX16, SCARB1, MIGA1, PDIA4, ATP5MF, STX7, LAMP2, VMP1, ESYT1, SPINT1, MTX1, PTPRS, STX8, SLC6A15, SLC1A4, ORMDL3, ZDHHC13, TAP2, COQ6, ACSL3, UBAC2, KIAA0319L, MAGT1, PRAF2, SLC30A1, SLC25A5, DNAJB12, TBL2, EXOG, USE1, HMOX2, CISD2, HEXB, DNAJB11, VRK2, STEAP3, SLC12A2, PHLDB2, PSMD8, PVR, ULBP2, CLCN7, SCFD1, SLC26A2, UTP4, CD46, CPM, UTP18, ATP2B1, CLPTM1, SLC19A2, ERP29, CNNM3, FXR1, TMED5, USP48, GOSR1, IGF2R, SLC9A1, GDE1, GXYLT1, TPM1, FAM234A, CRLF3, CYB5R1, TP53, ATP13A2, C1GALT1, CUX1, EFNB2, ATG9A, DSC1, SLC4A7, STT3B, DPY19L4, OXA1L, SIL1, HDAC2, ITGB3, AKAP1, SYVN1, ACSS3, ENPP4, CDH4, EMC7, GPD2, POR, GPAA1, BCL2L13, SV2A, FKBP11, NOTCH2, ALDH6A1, HTATIP2, TGFBR1, PGRMC2, MAN2A1, TM9SF4, C6orf89, B4GALT5, OCIAD1, CPT1A, EBP, ATP12A, SLMAP, APH1A, NAGPA, IFITM3, TTYH3, UGCG, SEC63, UBA6, RABGAP1, FKBP8, SLC35F6, ITPR3, LRCH4, TMEM132A, APOL2, STIM2, IL13RA2, PLAUR, ATP6V0A2, LRPAP1, ATP11B, FNDC3A, KIDINS220, CANT1, EPHA2, NCSTN, COX4I1, RNF149, EPHB2, STX1B, CDYL, RYR1, TMEM237, PLXNA2, ANPEP, NFASC, SLC25A4, RETREG3, ATL3, EPHB4, STT3A, HERPUD2, SLC16A1, PFKP, ATP1B3, CERS2, ALG5, ITGA4, PIGT, MFF, TNFRSF10A, NCEH1, NTM, RTN3, S100A10, NCAM1, KDELR1, CLGN, DHCR24, NUCB1, ZDHHC6, ALG11, LRP11, PAM, CD9, ATP13A1, CSPG4, SLC12A9, ITGA5, ENTPD5, AGPAT3, SLC33A1, PGAM5, ADGRL2, SLC38A9, PTDSS1, TMBIM6, JPH1, HUWE1, ANKLE2, CYP51A1, ALDH3A2, CCDC51, SLC25A6, PTPN2, TGFBI, EXT2, TAPBP, SLC43A2, SPPL2A, TMEM87B, ATP2A2, LNPK, YME1L1, SPCS3, SFXN3, MT-ND4, MAN1A2, CFAP91, SLC61A1, KIRREL1, HM13, CRELD1, GPR107, CLMN, BCAM, LETM1, PLBD2, M6PR, SLC2A1, FUT8, LAMP1, ATP11A, MGAT2, AFG3L2, DHCR7, CD320, ATP6V0A1, PIGS, THEM6, NUP50, NEO1, RPN2, CDS2, NECTIN2, GANAB, CDCP1, ADAM10, TMEM205, HACL2, PLD3, TOR1AIP1, LRRC8D, SNX19, LDLR, SFXN1, FADS2, CD47, VANGL1, MARCHF5, CD276, NECTIN1, ERGIC2, PTPRK, PRPF38B, TMUB1, NUP210, ANO10, DNAJC13, NPC1L1, RRBP1, SLC38A2, SPTLC2, APMAP, PDGFRB, SMPD4, TMEM126A, SLC9A6, MLF2, SLC27A4, ATP6AP2, INTS14, ALG9, COMT, PPFIA1, ITGB8, VKORC1L1, FAM3C, LMAN2L, ADAM15, GET1, SSR1, FIS1, ARMCX3, HSPA13, CEP170, SCAMP4, NDUFB5, SEC61A1, ACSS1, LRIG2, PCDHB5, GOLGB1, CD63, ATP1A1, MRC2, TM9SF3, MXRA7, TAPBPL, EEF1E1, TDRKH, CNNM4, ROBO1, SDCBP, MBOAT7, RRM1, TMX3, UGGT1, ITGA1, ARHGAP1, DAG1, STRA6, FLVCR1, CTSA, STOM, TXNDC12, MPDU1, FKBP14, MEST, ATP7A, UBXN8, TMEM68, TENM2, GLB1, ZMPSTE24, AMIGO2, FADS1, SLC31A1, HBS1L, RDH14, CD274, SUSD5, MARCHF6, SEC62, F3, RHOT2, UBA2, NECTIN3, CANX, POM121C, CD302, LRRC15, NCLN, IFNGR1, TOR1B, MFN2, SGPP1, ITGB1, COXFA4, STBD1, MOSPD2, OS9, RHOT1, ATP5MK, ARF4, ACSL5, PLOD2, CYP4F11, EPHA4, FTH1, FDPS, SRP14, ERGIC1, SCAMP3, DSG2, SLCO2A1, SCARB2, ATP13A3, WDR33, CYB5A, SNAP23, MCAM, BTN3A3, ATP6AP1, LMTK2, FAT3, DIABLO, FAM20B, REEP5, RPN1, ABCC4, EMB, MBOAT2, BANP, EXD2, TRHDE, PXDN, STRAP, CD44, CADM3, C1GALT1C1, BCL2L1, ITFG1, ATP2C1, PTPRE, DDOST, PSEN2, FKBP7, HLA-F, HERC4, FMO3, YIPF4, BTN2A1, TMED1, INSR, GOLM2, PON2, CNTNAP1, ALG8, MACF1, ATP2B3, NRP1, ACVR1, SLC12A4, CADM4, RETREG1, PTK7, DCAKD, ACSL1, MMP14, FKBP1A, SYPL1, TOMM70, CD58, SIGMAR1, LDHA, AGPAT1, SLC29A2, CPD, PKN2, MTHFD1, SURF4, MOGS, ITGAV, ARL6IP1, ABHD6, ITGA6, TMEM164, YIPF5, EPHX4, RHBDF2, TAP1, CLSTN1, C2CD5, FAF1, EMC10, MFGE8, NPTXR, VPS26B, PTGFRN, SLC35E1, TXNDC15, PPIL3, CYP1B1, SDF4, PAG1, ABHD12, LBR, PCMT1, CERS6, ANKRD46, ELOVL1, POMGNT1, STX12, VAPA, BNIP1, ARSB, GALNT10, LTBR, METTL16, SLC12A7, CCDC134, PTPN1, SLC20A1, VRK1, LNPEP, STX18, NPC1, TMED7, TMEM209, POMK, SEL1L, EIF2AK3, HSD17B12, THADA, SPTLC1, MAN1B1, SCAMP1, KIAA2013, CD70, MARS1, MYOF, DST, HLA-G, GOSR2, LGR4, SLC39A6, CYP2S1, FAR1, OSBPL8, VTI1A, PRCP, B4GALT1, QSOX2, NT5C3A, PLRG1, NEMP1, P4HA2, TNFRSF10B, ADGRE5, GOLGA5, ITGA7, RER1, DPY19L1, PROCR, TIMM50, LSR, SLC16A3, ECM1, SLC44A2, TMPO, YIPF3, RDH11, ODR4, KCNMA1, WLS, NBAS, SCCPDH, YIF1B, TMEM106B, LMAN2, VEZT, SLC30A5, ADPGK, CD33, SOAT1, FGFR1, ECHDC1, HLA-E, QARS1, STX17, NEU1, TIMMDC1, DHRS7, MME, SPAG9, SLC35B2, B4GAT1, VAMP3, PTPRF, GTF3C3, APLP2, NDC1, EFNB1, LRRC8A, ITSN1, KDSR, ST3GAL5, CAPZA2, LRRC4B, SPCS2, TMEM165, HLA-B, DCBLD2, ELOVL5, PLPP2, TMEM192, IGSF8, ATXN2L, TMEM168, MGST1, CADM1, MGAT1, WFS1, GALNT7, ATL1, ACBD5, TOMM22, CPOX, PRDX4, SLC43A3, LMAN1, B3GALNT1, TEX2, TGOLN2, KLRG2, STRBP, ABHD16A, PTPRJ, NRK, MID1, EPHB3, IL10RB, MRPL42, LEMD2, SLC4A2, GPX8, MET, ATP2B4, ATP5PB, CRIM1, PRNP, SLC7A1, SLC38A10, LRRC8E, SYNJ2BP, PGRMC1, SNX13, GPAT3, SLC7A6, DDRGK1, STARD3, PCDHGC3, SLC3A2, TPBG, VAMP4, LPCAT3, RTN4, PTPRG, CACHD1, CDKAL1, ROR1, ENDOD1, TMEM33, DNAJC1, PTPRA, ABCD3, PIGK, ABCB7, BCAP31, CD81, VAPB, PANX1, COX15, AUP1, DNAJC10, MT-CO2, PREB, HYOU1, ITGA2, FURIN, ITGB5, TSPAN14, CLN5, NUCB2, ERMP1, PIGG, GRAMD1C, STX10, GOLM1, DAGLB, SNRNP40, BPNT2, CLCC1, CXADR, DTNA, SACM1L, COL4A2, TENM3, TMEM43, METTL15, CNTNAP3, ABCB6, THOC3, NRG1, NDUFB8, GUSB, TMED10, SLC2A3, ENPP1, SIRPA, LPCAT4, PACC1, LYSMD3, TOR1AIP2, ERLIN1, ICAM1, TMED3, TNFRSF8, EPDR1, STIM1, AXL, PYCR1, DERL2, PNPLA6, SPNS1, MIA3, CDH2, ITPR2, LAYN, GNL2, SCD, MSRB3, SLC38A1, CNOT1, TMTC3, STXBP2, HMGCR, VTI1B, TYW1, VIPR1, ABCA3, SEC11A, DCBLD1, ELMO2, SRPRB, TMEM222, RETREG2, KTN1, DNAJC5, STX4, GGT7, CKAP4, SLC7A5, SLC39A14, ARL6IP5, F11R, ATP1A3, TNC, GALNT1, SLC30A6, ARSD, CHCHD3, ALG1, JAM2, PTRH2, FAM162A, PDZD8, MPZL1, VAMP7, ITGA3, ATL2, DHRS7B, COA1, ARMC10, SDF2L1, MLEC, RETSAT, EMD, EXTL2, SUMF2, CAV2, APOO, PIGA, EOGT, RMDN3, TWSG1, JAM3, GNS, FAM171A1, MTFR1L, CYBC1, PODXL, LPCAT1, SEC22B, ELP6, SEMA4B, SLC25A12
